Paper: PMC8581999
Gene lists read by software from the paper's tables and supplementary files (Rummagene). Names were converted to human gene symbols, whatever the organism studied; row order is not kept.

Column: ao1c04018.nxml--photocatalyst
Caption: in Chart 3. The photocatalytic activities achieved by such systems have been presented in **Table 3**  Summary of the Photocatalytic Performance by Various Ru(II)–Re(I)-Based Supramolecules Involving One or More Photosensitizers and/or Catalyst ComponentsaS12[Ru(4dmb)3]2+ + fac-Re(4dmb)(CO)3ClS13S14S15S16S17S18S19S20S21S22S23S24S25S26S27S28S29S30S31S32S33S34S35S36S37S38
Genes (17): FAU, HTR1E, RPS13, RPS15, RPS16, RPS17, RPS18, RPS19, RPS20, RPS21, RPS23, RPS24, RPS25, RPS26, RPS27, RPS28, RPS29
